Paper: PMC9065075
Source: Rummagene, which extracts columns of genes from supplementary tables. Genes are given as human symbols even where the study used another organism, and not in the table's order.

Column: 42003_2022_3339_MOESM10_ESM.xlsx-Primer-Gene
Caption: About **8**  Supplementary data 8
Genes (6): GNMT, BHMT, CTH, DMGDH, ACACA, ELOVL5
